Source: Rummagene, which extracts columns of genes from supplementary tables. Genes are given as human symbols even where the study used another organism, and not in the table's order.

Genes (8): SORBS2, SLC2A1, HSPA4, DUSP9, E2F2, PSMD4, COXFA4, SOCS2
Column: fcvm-12-1517323.nxml-Table_2-Target_genes

Paper: PMC11876399
